Source: Rummagene, which extracts columns of genes from supplementary tables. Genes are given as human symbols even where the study used another organism, and not in the table's order.

Genes (1056): AARS2 ABCA2 ABCC5 ABL1 ABL2 ABRAXAS1 ABT1 ABTB2 ACOT11 ACOT7 ACOXL ACTG1 ACTN1 ACTN4 ACTR1A ACTR3B ACVR1B ADA2 ADAM11 ADAM9 ADAT3 ADCY5 ADCYAP1R1 ADGRA1 ADGRD2 ADGRL1 ADRM1 AEBP2 AGAP1 AGAP3 AGBL1 AGBL5 AGPAT3 AGXT AHCY AHDC1 AIMP2 AJM1 AKT1 AKT2 AKT3 ALDH3A2 ALDH3B1 ALK ANGPTL5 ANKRD11 ANKRD16 ANKRD27 ANKRD49 ANKZF1 ANTXRL AP3B2 AP3D1 APC AR ARAF ARFGAP1 ARFGEF2 ARHGAP23 ARHGAP39 ARHGAP45 ARHGEF1 ARHGEF16 ARID1A ARID1B ARID2 ARL13A ARMH1 ARRB1 ART1 ASAH1 ASXL1 ASZ1 ATF3 ATG2B ATG4B ATG9A ATM ATP10A ATP11A ATP2A3 ATP4B ATP7B ATP8A2 ATP8B2 ATP9A ATR ATRX ATXN1L AURKA AURKB AURKC AXIN1 AXIN2 B4GALT7 BAIAP2L1 BCL6 BCOR BCORL1 BCR BECN2 BEND3 BET1L BIRC3 BLM BNC1 BNIPL BOC BORCS8-MEF2B BRAF BRAT1 BRCA1 BRCA2 BRIP1 BRSK2 BYSL C10orf90 C11orf65 C12orf43 C16orf86 C1orf21 C20orf203 CA4 CA5B CACNA1B CACNA1C CACNA1D CACNA1H CAMK2B CAMKMT CAMTA1 CAPN11 CAPN14 CAPZB CARD11 CASZ1 CAVIN2 CBFA2T3 CBL CBLB CBLC CBS CBX2 CCDC141 CCDC149 CCDC57 CCDC61 CCND1 CCND3 CCNE1 CCNL1 CCNY CD151 CD209 CD226 CD247 CD274 CD79A CD79B CDC34 CDC42BPB CDC73 CDH1 CDH13 CDH23 CDH4 CDK12 CDK4 CDK6 CDKN2A CEACAM6 CEBPA CEP126 CEP72 CFAP46 CFAP61 CFAP74 CFAP77 CGGBP1 CHEK1 CHEK2 CHID1 CHPF2 CHRFAM7A CHRNA4 CHRND CIB2 CIB4 CIBAR2 CIC CIMAP1A CIMIP7 CLCN4 CLCNKB CLIP3 CLMB CLPTM1 CNKSR1 CNN3 CNOT3 CNTNAP2 COL16A1 COL20A1 COL26A1 COL4A1 COL5A1 COL9A3 COQ8A CPNE5 CRAMP1 CREB5 CREBBP CRHR1 CRLF2 CRLF3 CRYBG3 CSF1R CSF3R CSMD3 CSNK1D CTBP2 CTCF CTIF CTNNA1 CTNNA2 CTNNB1 CTNNBIP1 CTNNBL1 CTPS1 CUL1 CUX1 CUX2 CXCL12 CXCR4 CYBC1 CYLD D2HGDH DAXX DCST2 DDC DDHD2 DDR2 DENND6A DGKH DICER1 DLG1 DLGAP2 DLGAP4 DMD DMXL1 DNAAF5 DNAH17 DNAH2 DNAH6 DNAJA3 DNAJB2 DNAJB6 DNAJC22 DNAJC5 DNAJC6 DNM2 DNMT3A DOCK1 DOT1L DPP6 DRC5 DRD2 DTL DTNB DTYMK ECD EDAR EDEM2 EED EEF1D EEFSEC EGFR EGLN1 EHD3 EIF2B5 EIF4G3 ELOB EMC3 EMILIN1 EML1 ENKD1 ENPP6 ENTR1 EP300 EPAS1 EPHA3 EPHA5 EPHA8 EPHB1 EPN1 EPS8L1 ERBB2 ERBB3 ERBB4 ERG ERGIC1 ESR1 ESRRA ESYT2 ETFRF1 ETV6 EVPL EXD3 EXO1 EXOC6 EYA2 EZH2 FAM107A FAM149B1 FAM163A FAM186A FAM20C FAM219A FAM3D FANCA FANCD2 FANCD2OS FANCE FANCG FARP1 FAS FBH1 FBXL18 FBXO11 FBXO31 FBXW7 FCAR FGD1 FGF4 FGF6 FGFR1 FGFR2 FGFR3 FGFR4 FH FIBCD1 FIP1L1 FITM2 FLCN FLOT2 FLT3 FLT4 FRAT2 FREY1 FRS2 FTCD FUBP1 FUT7 FYN GABBR2 GAL3ST4 GALNT12 GALNT2 GAMT GAS2L1 GAS6 GATA1 GATA2 GATA3 GATD1 GBX1 GCNT1 GDNF GDPD5 GEN1 GGT7 GLP1R GLUD1 GNA11 GNA15 GNAI2 GNAQ GNAS GOLGA3 GOPC GPC1 GPSM1 GPT GREM1 GRIK4 GRIN2A GRIP1 GRTP1 GTF2IRD1 H1-5 H2AC13 H2AC14 H2AC4 H2AC7 H2BC12L H2BC13 H2BC14 H3-3A H3-4 H3C10 H3C11 H3C2 H3C4 H3C6 H4C13 H4C2 HAMP HAS1 HCN3 HDAC4 HEXD HGF HIVEP3 HMGXB3 HNF1A HNF1B HOXA10 HOXA7 HOXB13 HOXD1 HPDL HRAS HSF2BP HSP90AA1 HSP90B1 HSPA4L HSPB6 HSPG2 HSPH1 HTR6 ID3 IDH1 IDH2 IFI30 IFT81 IGF1R IGFLR1 IKZF3 IL12RB1 IL7R ING5 INHBA INSR INSRR INTS1 INTS4 IQCE IRF4 IRS1 IRX4 IST1 ISY1-RAB43 ITGB2 ITGB4 ITM2C JAG2 JAGN1 JAK1 JAK2 JAK3 JRK JUP KANK2 KAT6A KCNAB1 KCNJ4 KCNQ1 KCNQ2 KCNQ4 KCNT1 KCTD13 KCTD7 KDM5C KDM6A KDR KEAP1 KHDC4 KHK KIAA1671 KIF1A KIT KLC1 KLHDC8B KLHL36 KMT2A KMT2B KMT2C KMT2D KNCN KRAS KSR1 LAMTOR4 LARS2 LCN9 LENG1 LETM1 LGALS9 LILRA4 LIMD1 LIMK1 LINGO3 LLGL1 LMTK1 LRCH1 LRP1B LRRC27 LRRC4C LRRC56 LSM4 LTBP4 LTO1 LYST MAD1L1 MAEA MAFK MAN1C1 MAP1LC3B MAP1S MAP2K1 MAP2K2 MAP2K4 MAP3K1 MAP3K11 MAP3K14 MAP4K2 MAPK1 MAPK8IP1 MAPK8IP3 MAPKAP1 MARF1 MARVELD2 MAST3 MATK MCL1 MCM4 MCM5 MCRIP1 MDGA1 MDH2 MDM2 MDM4 MED12 MEF2B MEN1 MET METTL23 METTL5 MFSD11 MICAL3 MIEN1 MITF MKNK1 MLH1 MLLT6 MLXIP MMP25 MNT MOB2 MORF4L1 MPL MRE11 MROH1 MRPS18C MSH2 MSH6 MSI2 MT-ATP6 MT-ATP8 MT-CO2 MT-CO3 MT-CYB MT-ND1 MT-ND2 MT-ND3 MT-ND4 MT-ND4L MT-ND5 MT-ND6 MTCL2 MTHFSD MTOR MUC2 MUC5B MUTYH MVP MXRA7 MYCL MYG1 MYH14 MYL5 MYO15A MYO15B MYO18A MYO1C MYO1F MYO7B MYO9B MYRIP MYT1 MYT1L N4BP2L1 NAA30 NAA60 NADSYN1 NAPA NDE1 NDUFS7 NDUFS8 NEBL NECAB2 NECAP2 NECTIN1 NEK6 NF1 NF2 NFE2L2 NFIB NFIC NFKBIA NHLRC4 NINL NISCH NKX2-2 NKX2-5 NLGN3 NOD1 NOTCH1 NOTCH2 NOTCH3 NOTO NPM1 NRTN NSD1 NSD2 NTF3 NTM NTN1 NTRK1 NTRK2 NTRK3 NTSR2 NUCB1 NUDT3 NUP155 NYNRIN OPA3 OPCML OPRD1 ORMDL3 OSMR OST4 P2RX2 PA2G4 PAGR1 PAK3 PALB2 PALM2AKAP2 PARD6A PARVB PAX5 PBRM1 PCDH8 PCNT PDE4C PDE4D PDE5A PDE9A PDGFRA PDGFRB PDIA2 PDK1 PDPK1 PDZD2 PDZD7 PEPD PERM1 PFDN5 PGBD2 PGLYRP1 PHACTR3 PHF6 PHKB PHKG2 PHRF1 PI4KA PIGP PIGQ PIK3C2B PIK3CA PIK3R1 PIK3R2 PILRB PIM1 PIP4K2B PIP5K1A PITPNM2 PKLR PKP1 PKP3 PLCG1 PLEKHA6 PLEKHB2 PLEKHJ1 PLEKHN1 PLXNA1 PMPCA PMS1 PMS2 PNKD PNPLA3 PNRC1 POLA2 POLD1 POLE POLR2E POLR2F POLR2L POLR3F POLR3K PPM1D PPM1N PPP1R16A PPP1R1B PPP1R27 PPP2R3B PRAC2 PRB2 PRDM1 PRDM15 PRDM16 PRDX5 PREX1 PRKAG1 PRKAR1A PRKAR1B PRKDC PRKN PROSER3 PRR5 PRRT2 PRSS1 PRSS21 PRSS56 PRUNE1 PRXL2A PSCA PTCH1 PTEN PTGIS PTOV1 PTPN11 PTPN9 PTPRF PTPRK PTPRN2 PTPRS PTX4 PXMP2 RAB3A RAB40B RAB43 RABGEF1 RABL6 RAC1 RAD17 RAD21 RAD51 RAF1 RANGAP1 RARB RASA3 RASGEF1A RAX RB1 RBBP9 RBFOX3 RBM23 RBM43 RCAN1 RCVRN REEP5 REEP6 RERE RET RHBDD2 RHBDF1 RHOA RIBC1 RIBC2 RIT1 RND2 RNF111 RNF135 RNF150 RNF32 RNF43 ROS1 RP1 RPP25 RPRD2 RPS10-NUDT3 RPS6KA2 RPTOR RSPH1 RSPH6A RTEL1 RTN4R RUNX1 SAP30L SBNO2 SCAMP4 SCAMP5 SCAP SCAPER SCARF2 SCGB1C1 SCRIB SDC2 SDHB SDK1 SDK2 SEC63 SETBP1 SETD1B SETD2 SF3B1 SGSM1 SGSM2 SH2B2 SH2D2A SH2D3A SH3BP4 SHLD2 SIPA1L3 SIT1 SIX1 SKI SLC13A2 SLC16A3 SLC16A7 SLC22A14 SLC22A23 SLC22A3 SLC25A26 SLC25A30 SLC2A14 SLC30A6 SLC33A2 SLC35F3 SLC35F5 SLC37A1 SLC39A11 SLC45A1 SLC45A4 SLC49A3 SLC6A19 SLC7A7 SMAD2 SMAD4 SMAD6 SMARCA4 SMARCB1 SMARCD3 SMC1A SMC1B SMC3 SMC6 SMO SMPD3 SMYD5 SNCA SNRNP25 SNRNP40 SNRNP70 SNX20 SOCS5 SORCS2 SOWAHC SOX1 SOX10 SOX17 SOX2 SOX8 SOX9 SPATA13 SPATA32 SPIB SPMIP6 SPOCK1 SPON2 SPOP SPRN SPTAN1 SPTBN4 SRC SRRM2 SRSF2 STAG2 STARD3 STAT3 STIMATE STIMATE-MUSTN1 STK11 STK32C STK40 STT3A STX1A SUFU SUMO1 SUN1 SUN5 SUZ12 SYMPK SYN1 TACC3 TAF4 TAFA1 TAL1 TALDO1 TAPBP TBC1D16 TBC1D22A TBCD TCF3 TCFL5 TCP11 TEAD3 TECTA TENT5C TERF2 TERT TET2 TFCP2L1 TFEB TG TGFBR2 THAP8 TIAM1 TIGD5 TIMD4 TM2D2 TMBIM1 TMC4 TMED3 TMEM108 TMEM129 TMEM143 TMEM151B TMEM179 TMEM182 TMPRSS4 TNFAIP3 TNK2 TNRC18 TP53 TP53I11 TP53TG3C TP73 TPCN2 TPPP TPST1 TPTE TRA2A TRAF3 TRAPPC14 TRIM2 TRIM29 TRMT112 TRPC6 TRPM1 TRRAP TSC1 TSC2 TSGA10 TSHR TSNARE1 TSPAN31 TSPAN4 TSPEAR TTC7B TTLL10 TTLL11 TUBA4A TUBA4B TWIST1 TXNL4B U2AF1 U2AF1L4 U2AF2 UBE3B UBR3 UBTD1 UBXN2B UBXN6 UPK3B UQCC1 UQCC5 USE1 USF2 USP40 UTP23 VASP VAT1 VAV2 VCP VHL VIPR2 VSIG8 VSNL1 VWA5B2 VWDE WDR18 WDR4 WNT9A WSCD1 WT1 XPO1 XRCC1 XRCC2 XRCC3 XRN1 YWHAH ZBP1 ZBTB22 ZBTB32 ZBTB7B ZC3H12A ZC3H3 ZCCHC14 ZDHHC15 ZFHX4 ZFYVE21 ZIC1 ZIC4 ZNF101 ZNF217 ZNF276 ZNF44 ZNF496 ZNF503 ZNF518A ZNF598 ZNF611 ZNF682 ZNF703 ZNF706 ZNF710 ZNF772 ZNF821 ZNF831 ZNF875 ZNRF2 ZP1 ZPBP2 ZRSR2 ZSCAN22
Column: 41598_2025_96204_MOESM2_ESM.xlsx-MC7-ANN_GENE

Genes (353): ABCC5 ABI3BP ABL1 ABRAXAS1 ACTA2 ACTR1A ACVR1B ADA2 AIMP2 AKT1 AKT2 AKT3 ALK AR ARAF ARHGDIG ARID1A ARID1B ARID2 ASAH1 ASXL1 ATG4B ATM ATR ATRX AURKA AURKB AURKC AXIN1 AXIN2 BCL2 BCL6 BCOR BCORL1 BCR BLM BNIPL BORCS8-MEF2B BRAF BRCA1 BRCA2 BRIP1 BTK BYSL C11orf65 C12orf43 C16orf86 C1orf185 CALR CARD11 CBL CBLB CCND1 CCND3 CCNE1 CD274 CD79B CDC73 CDH1 CDK12 CDK4 CDKN2A CDKN2B CDKN2C CHEK1 CHEK2 CIC CREBBP CRLF2 CSF1R CSF3R CTCF CTNNA1 CTNNB1 CUX1 CYLD DAXX DDR2 DICER1 DNAH6 DNAJB2 DNAJC6 DNM2 DNMT3A DOT1L DRC12 DTYMK EED EGFR EGLN1 ENKD1 EP300 EPAS1 EPHA3 EPHA5 EPN1 ERBB2 ERBB3 ERBB4 ERG ESR1 ETFRF1 ETV6 EVI2A EXO1 EZH2 FAM20A FANCA FANCC FANCD2 FANCD2OS FANCE FANCF FANCG FAS FBXO11 FBXW7 FGF4 FGF6 FGFR1 FGFR2 FGFR3 FGFR4 FH FLT3 FLT4 FRS2 FUBP1 GATA2 GATA3 GEN1 GNA11 GNAQ GNAS GRIN2A H1-5 H2AC7 H3-3A H3-4 H3C11 H3C4 H4C13 HGF HMGXB3 HNF1A HPDL HSF5 HSP90AA1 HSPA4L ID3 IDH1 IDH2 IFI30 IGF1R IGFLR1 IGL IKZF3 IL5 INHBA IRF4 JAK1 JAK2 JAK3 KAT6A KDM5C KDM6A KDR KEAP1 KHDC4 KIT KLC1 KMT2A KMT2B KMT2C KMT2D KRAS LETM1 LGALS9 LGALS9C LIMD2 LRP1B LTBP4 MAP2K1 MAP2K2 MAP2K4 MAP3K1 MAP3K14 MAP4K2 MCL1 MCM4 MCRIP1 MDM2 MDM4 MED12 MEF2B MEN1 MET METTL23 MFSD11 MIEN1 MITF MKRN2 MLH1 MRE11 MRPS18C MSH2 MSH6 MTCL2 MTOR MUTYH MXRA7 MYC MYCL NF1 NF2 NFE2L2 NFKBIA NKX2-2 NLGN3 NOTCH1 NOTCH2 NOTCH3 NPM1 NSD1 NSD2 NTHL1 NTRK1 NTRK2 NTRK3 OSMR P2RX2 PA2G4 PALB2 PARD6A PAX5 PBRM1 PDE9A PDGFRA PDGFRB PDIA2 PHKG2 PIK3CA PIK3R2 PIM1 PKD1 PLCG1 PMS1 PMS2 POLD1 POLE PPP1R27 PPP2R1A PRDM1 PRDM16 PRKAG1 PRKAR1A PRKDC PRSS1 PRSS21 PRUNE1 PTCH1 PTEN PTPN9 PTPRN2 RAC1 RAD21 RAD23A RAD50 RAD51 RAF1 RASGEF1A RAVER2 RB1 REEP5 REEP6 RET RHEB RHOA RIBC1 RIT1 RNF43 ROS1 RUNX1 SDHB SETBP1 SETD2 SF3B1 SH2B2 SH2D2A SLC13A2 SMAD2 SMARCA4 SMARCB1 SMC1A SMC3 SMO SNAPC5 SOCS5 SOX8 SOX9 SPATA32 SPIB SPOP SPRTN SRC SRP19 SRSF2 STAG2 STAT3 STRADA STT3A SUFU SUZ12 SYN1 TAL1 TAPBP TENT5C TERT TET2 TGFBR2 TIMM8A TMED1 TMEM108 TNFAIP3 TNFRSF14 TP53 TRAF3 TRB TSC1 TSC2 TSGA10 TSHR TSNARE1 TSPAN31 TUBA4B U2AF1 U2AF1L4 U2AF2 UBXN2B VCP VHL WT1 XPO1 XRCC3 XRN1 ZBTB22 ZFYVE21 ZNF217 ZNF276 ZNF496 ZNF598 ZPBP2 ZRSR2
Column: 41598_2025_96204_MOESM2_ESM.xlsx-MTB-1_Br-ANN_GENE

Genes (351): ABCC5 ABI3BP ABL1 ABRAXAS1 ACVR1B ADA2 AIMP2 AKT1 AKT2 AKT3 ALK ANKRD49 APC AR ARAF ARID1A ARID1B ASAH1 ASXL1 ATG4B ATM ATR ATRX AURKA AURKC AXIN1 AXIN2 BAP1 BCL6 BCOR BCORL1 BCR BIRC3 BLM BNIPL BORCS8-MEF2B BRAF BRCA1 BRCA2 BRIP1 BRSK2 BTK BYSL C11orf65 C12orf43 C16orf86 CALR CARD11 CBL CBLB CCND1 CCND3 CCNE1 CCNL1 CD274 CD79B CDC73 CDH1 CDK12 CDK4 CDK6 CDKN2A CHEK1 CIC CREBBP CRLF2 CSF1R CTCF CTNNA1 CTNNB1 CUX1 CXCR4 CYLD DAXX DDR2 DICER1 DNAH6 DNAJB2 DNAJC6 DNM2 DNMT3A DOT1L DRC12 DTYMK EED EGFR EGLN1 EMC3 ENKD1 EP300 EPAS1 EPHA5 EPN1 ERBB2 ERBB3 ERBB4 ERG ESR1 ETV6 EVI2A EXO1 EZH2 FANCA FANCC FANCD2 FANCD2OS FANCE FANCF FANCG FAS FBXO11 FBXW7 FGF6 FGFR1 FGFR2 FGFR3 FGFR4 FH FLCN FLT3 FLT4 FRS2 FUBP1 GALNT12 GATA2 GATA3 GEN1 GNA11 GNAQ GNAS GRIN2A H1-5 H2AC4 H2AC7 H3-3A H3-4 H3C11 H3C2 H3C4 H4C13 H4C2 HGF HMGXB3 HNF1A HOXB13 HPDL HRAS HSP90AA1 HSPA4L ID3 IDH1 IDH2 IFI30 IGF1R IGFLR1 IGL IKZF1 IKZF3 IL5 INHBA IRF4 JAK2 JAK3 KAT6A KDM5C KDM6A KDR KEAP1 KHDC4 KIT KLC1 KMT2A KMT2B KMT2C KMT2D KRAS LETM1 LGALS9 LGALS9B LIMD2 LRP1B LRRC56 LTBP4 MAP2K1 MAP2K2 MAP2K4 MAP3K1 MAP3K14 MAP4K2 MAPK1 MCL1 MCM4 MCRIP1 MDM2 MDM4 MED12 MEF2B MEN1 MET METTL23 MFSD11 MIEN1 MLH1 MRE11 MRPS18C MSH2 MSH6 MTCL2 MTOR MUTYH MXRA7 MYCL MYO15A NEXN NF1 NF2 NFE2L2 NFKBIA NKX2-2 NOTCH1 NOTCH2 NOTCH3 NPM1 NSD1 NSD2 NTRK1 NTRK3 OSMR P2RX2 PA2G4 PAFAH1B3 PALB2 PARD6A PAX5 PBRM1 PDE9A PDGFRA PDGFRB PDIA2 PHF7 PHKG2 PIK3CA PIK3R1 PIK3R2 PIM1 PKD1 PLCG1 PMS1 PMS2 POLD1 POLE PPP1R27 PRAC2 PRDM16 PRKDC PRSS1 PRSS21 PRUNE1 PTCH1 PTEN PTPN9 PTPRN2 PXMP2 RAC1 RAD21 RAD23A RAD50 RAD51 RAF1 RASGEF1A RB1 REEP5 REEP6 RET RHEB RHOA RIBC1 RIT1 RNF43 ROS1 RUNX1 SDHB SETBP1 SETD2 SF3B1 SH2B2 SH2D2A SLC13A2 SMAD4 SMARCA4 SMARCB1 SMC1A SMC3 SMO SNAPC5 SOCS5 SOX8 SPATA32 SPDYE5 SPOP SPRTN SRC SRP19 SRSF2 STAG2 STAT3 STK11 STRADA STT3A SUFU SUPT4H1 SUZ12 SYN1 TAL1 TAPBP TCF3 TENT5C TERT TGFBR2 TIMM8A TMED1 TMEM108 TNFAIP3 TNFRSF14 TP53 TRB TSC1 TSC2 TSGA10 TSHR TSNARE1 TSPAN31 TUBA4B U2AF1 U2AF1L4 U2AF2 UBXN2B VCP VHL XPO1 XRCC3 XRN1 ZBTB22 ZBTB32 ZFYVE21 ZNF217 ZNF276 ZNF496 ZNF598 ZPBP2 ZRSR2
Column: 41598_2025_96204_MOESM2_ESM.xlsx-MTB-2_Br-ANN_GENE

Genes (586): ABCA2 ABCC5 ABL1 ABRAXAS1 ABTB2 ACAA1 ACIN1 ACSF2 ACTA2 ACTR1A ACVR1B ADA2 ADAM32 ADAT3 ADCYAP1R1 AFG3L2 AGPAT3 AIMP2 AK8 AKT1 AKT2 AKT3 ALK ANAPC5 AP3D1 APC AR ARAF ARID1A ARID1B ARID2 ARRB1 ASAH1 ASIC2 ASXL1 ATG2B ATG4B ATM ATP10A ATP2A3 ATR ATRX AURKA AURKB AURKC AXIN1 AXIN2 B4GALNT2 B4GALT7 BAIAP2L1 BAP1 BBOX1 BCAS3 BCL2 BCL6 BCOR BCORL1 BCR BIRC3 BLM BNIPL BORCS8-MEF2B BRAF BRCA1 BRCA2 BRIP1 BRSK2 BTK BYSL C11orf65 C12orf43 C16orf86 C1QTNF3 C1orf21 CA5B CACNA1B CALR CAPZB CARD11 CARM1 CBL CBLB CCDC137 CCND1 CCND3 CCNE1 CCR1 CCR3 CD226 CD274 CD79B CDC42EP4 CDC73 CDH1 CDK12 CDK4 CDKN2A CDKN2C CEP128 CEP72 CFAP61 CFAP77 CHAD CHAT CHD6 CHEK1 CHEK2 CHID1 CHODL CIC CLCN4 CORIN CPE CREBBP CRLF2 CRLF3 CSF1R CSF3R CTCF CTDP1 CTNNA1 CTNNB1 CTRL CUL1 CUX1 CYLD DAXX DCDC2 DDR2 DGKH DICER1 DLG1 DMD DNAH17 DNAH2 DNAH6 DNAJB2 DNAJB6 DNAJC6 DNM2 DNMT3A DOT1L DPP9 DTL DTNB DTYMK DUOX2 DUOXA1 DUOXA2 EDEM2 EED EEFSEC EGFR EGLN1 EMC3 ENKD1 EP300 EPAS1 EPHA3 EPHA5 EPN1 ERBB2 ERBB3 ERBB4 ERG ESR1 ETFRF1 ETV6 EVPL EXO1 EZH2 FAHD1 FANCA FANCC FANCD2 FANCD2OS FANCE FANCF FANCG FAS FAXC FBXL7 FBXO11 FBXW11 FBXW7 FGD1 FGF4 FGF6 FGFR1 FGFR2 FGFR3 FGFR4 FH FHIT FIP1L1 FLCN FLT3 FLT4 FNBP1L FOXP1 FRS2 FUBP1 FUT7 GABBR2 GABRP GALNT12 GALNT2 GAS2 GATA2 GATA3 GEN1 GFRA1 GLB1 GNA11 GNAQ GNAS GOLGA3 GOPC GRID1 GRIN2A GRM8 H1-5 H2AC4 H2AC7 H3-3A H3-4 H3C11 H3C2 H3C4 H4C13 H4C2 HCN2 HDAC4 HDAC9 HGF HIVEP3 HLCS HMGXB3 HNF1A HNF1B HPDL HRAS HS3ST4 HSP90AA1 HSPA4L ID3 IDH1 IDH2 IFI30 IGF1R IGF2BP2 IKZF1 IKZF3 IL7R INHBA IRF4 IRS1 JAK1 JAK2 JAK3 JUP KAT6A KCNAB1 KCNQ1 KCTD10 KDM5C KDM6A KDR KEAP1 KHDC4 KIT KLC1 KLHL36 KMT2A KMT2B KMT2C KMT2D KRAS KSR1 LARS2 LBH LDLRAD3 LETM1 LGALS9 LRP1B LRP2 LRRC56 LTBP2 LTBP4 LTO1 LYRM4 MAGI2 MAP2K1 MAP2K2 MAP2K4 MAP3K1 MAP3K14 MAP4K2 MAPK1 MAPK8IP3 MARF1 MCC MCCC1 MCL1 MCM4 MCRIP1 MDM2 MDM4 MED12 MEF2B MEIOB MEN1 MET METTL23 MFSD11 MIEN1 MIMS2 MITF MKRN2 MLH1 MMP11 MOK MPL MPRIP MRE11 MRPS15 MRPS18C MRPS22 MSH2 MSH6 MT-ND1 MT-ND2 MTCL2 MTOR MUTYH MXRA7 MYCL MYCN MYD88 MYO15A MYO15B MYO3B MYO7B MYO9B MYRIP NAA30 NATD1 NCS1 NDE1 NECAB2 NECAP2 NECTIN1 NEK6 NEURL1B NF1 NF2 NFE2L2 NFKBIA NGEF NLRP13 NOTCH1 NOTCH2 NOTCH3 NPM1 NPR2 NRG1 NSD1 NSD2 NSF NTF3 NTRK1 NTRK2 NTRK3 NUP205 NWD2 ORMDL3 OSMR OXLD1 P2RX2 PA2G4 PADI1 PAFAH1B2 PAFAH1B3 PAK3 PALB2 PARD6A PAX5 PBRM1 PCDH15 PCDH17 PDE4C PDE4D PDE6G PDE9A PDGFRA PDGFRB PDGFRL PHACTR3 PHF6 PHF7 PHKG2 PIK3CA PIK3R1 PIK3R2 PIM1 PKP3 PLCG1 PLEKHB2 PLEKHJ1 PMS1 PMS2 POLD1 POLE POLR2F POLR3A POLRMT PPM1D PPP1R27 PPP2R1A PPP2R2B PRB2 PRDM1 PRDM16 PRKAR1A PRKDC PRKN PRR5 PRSS1 PRSS21 PRSS3 PRUNE1 PSKH1 PSMB10 PTCH1 PTEN PTPN11 PTPRJ PTPRK PTPRN2 PTPRS PXMP2 RAB3A RAC1 RAD21 RAD23A RAD50 RAD51 RAF1 RASAL2 RASGEF1A RAVER2 RB1 RBBP5 RBBP8 REEP5 REEP6 RET RGMB RHBG RHEB RHOA RIBC1 RIT1 RNF43 ROS1 RPL10A RSF1 RUNX1 RYR2 SCAMP4 SCAP SDHB SEMA7A SERPINE3 SETBP1 SETD2 SF3B1 SH2B2 SH2D2A SIX1 SLC13A2 SLC16A7 SLC22A23 SLC22A3 SLC25A21 SLC25A26 SLC39A11 SLC7A7 SMAD2 SMAD4 SMARCA4 SMARCB1 SMC1A SMC3 SMC6 SMO SOCS5 SORT1 SOWAHC SOX1 SOX10 SOX17 SOX8 SOX9 SPATA32 SPIB SPOP SPRY3 SPTAN1 SRC SRSF2 STAG2 STAMBP STAT3 STK11 STT3A SUFU SUZ12 SYN1 TAL1 TANC2 TAPBP TCERG1L TCF3 TEN1 TENT5C TERT TET2 TEX22 TGFBI TGFBR2 TIMM8A TMED1 TMEM108 TNFAIP3 TNFRSF14 TP53 TPPP TPTE TRAF3 TSC1 TSC2 TSGA10 TSHR TSNARE1 TSPAN31 TSPAN4 TTC27 TTC7B TUBA4A TUBA4B TUBB6 TUSC3 U2AF1 U2AF2 UBXN2B UBXN6 UPK3B UQCC5 USE1 USH2A UTP23 UTY VAC14 VCP VHL VIPR1 WSCD1 WSCD2 WT1 XPO1 XRCC3 ZAR1L ZBTB22 ZBTB32 ZC3H4 ZFHX3 ZFYVE21 ZNF217 ZNF276 ZNF496 ZNF598 ZNF721 ZPBP2 ZRSR2 ZSCAN22
Column: 41598_2025_96204_MOESM2_ESM.xlsx-MTB-5_SI-ANN_GENE

Paper: PMC11978853 (part 10 of 10)
